Paper: PMC9808595
Source: Rummagene, which extracts columns of genes from supplementary tables. Genes are given as human symbols even where the study used another organism, and not in the table's order.

Column: FEB4-13-164-s002.xlsx-C5_Screen-Supplementary_Table_S1_Enriched_Genes_in_C5_Screen
Caption: genes in the C5L and 90 genes in C10L were up‐regulated (Fig. 2A, Table **S1**)  Table S1. Overlapped enriched genes in C5_Screen and C10_Screen  Click here for additional data file
Genes (176): AAAS, ADAM10, ADAM23, AKAP13, AMMECR1, ANK3, ANKH, ARHGAP26, ARHGDIB, ARK2N, ARMC7, ARSI, ARSJ, ASPH, ATF2, ATP13A2, BLOC1S6, BNC2, BRINP3, C10orf67, C14orf39, C1D, CAGE1, CDH4, CDRT4, CFAP44, CGREF1, CNNM2, CPEB4, CPED1, CREB3L1, CSF1, CSTPP1, CTNND2, CTSO, DAAM1, DLC1, DNAH8, DOCK3, DOCK5, DRP2, DST, DTNBP1, DYNC1I1, EBF3, EML6, EPB41L4A, EPS8, ERBB4, FGF12, FMN1, FNTA, FRMD4A, GCLC, GFM1, GRK5, HAUS6, HDAC9, HIKESHI, HIRA, HNF4A, ICE1, IL21R, IQCJ, ITPRID2, KCND3, KDM5B, KIF6, KLHL2, KRABD5, LAMA1, LHFPL2, LRP11, LSM11, MARCHF4, MBOAT2, MECOM, METTL15, MID1IP1, MIPOL1, MLLT3, MTCL1, MTUS2, NAALADL2, NEDD1, NEGR1, NFATC2, NOS1AP, NPHP4, NRXN3, NUP35, OMA1, OR51E2, OR5H6, ORAI2, OXR1, PADI4, PALM2AKAP2, PARP8, PATJ, PCDH9, PDE10A, PDE4DIP, PJA2, PLCE1, PLCL2, POFUT4, POU2F3, POU6F2, PPARGC1A, PRKN, PTPDC1, PTPN13, PTPRD, PTPRT, RABGAP1L, RAD23B, RAD54L2, RALYL, RAP1A, RAPGEF4, REEP3, RFWD3, RFX3, RP1, RPS6KA3, RSU1, S100Z, SCGB2B2, SEMA4D, SEMA5B, SH3D19, SHC3, SHISA6, SIPA1L2, SLC1A7, SLC35D4, SMG6, SMYD3, SOX5, SPIN1, SPIRE1, SPTBN1, SRFBP1, SRGAP3, STARD8, STIL, STX18, SUCLG2, TBC1D22A, TBC1D5, TCP11, TEX13D, TEX35, TIMM8B, TIMM9, TNIK, TOPAZ1, TRHDE, TRPM7, TSPAN9, TTC29, TTC33, TTC6, UBQLN1, UNC5D, USP40, VIT, VPS54, WDR27, WDR70, YAE1, ZCCHC7, ZNF217, ZNF518A, ZNF7

Column: FEB4-13-164-s002.xlsx-C10_Screen-Supplementary_Table_S1_Enriched_Genes_in_C10_Screen
Caption: genes in the C5L and 90 genes in C10L were up‐regulated (Fig. 2A, Table **S1**)  Table S1. Overlapped enriched genes in C5_Screen and C10_Screen  Click here for additional data file
Genes (73): ADAM23, AKAP13, ALG5, ANKH, ARMC7, ARSJ, BLOC1S6, C1D, CDH4, CGREF1, CNNM2, CPEB4, CREB3L1, CTSO, DAAM1, DCTN6, DDX1, DST, DYNC1I1, EPS8, FGF12, FMN1, FNTA, GTF2H2C, HIRA, ICE1, ITPRID2, KCND3, KCTD20, KLF17, KRABD5, LRP11, LSM11, MARCHF4, MPP7, MTCL1, MTUS2, NEGR1, OXR1, PARP8, PATJ, PCDH9, PFN2, POFUT4, POU2F3, PRKN, PTPDC1, PTPN13, REEP3, RFWD3, RFX3, RSU1, S100Z, SCGB2B2, SEMA4D, SH3D19, SLC1A7, SMYD3, SOX5, STARD8, STYXL1, SUCLG2, TCP11, TEX13D, TIMM8B, TNIK, TRHDE, TSPAN9, VPS54, WDR27, WDR70, ZCCHC7, ZNF7

Column: FEB4-13-164-s002.xlsx-Overlapped_genes-Supplementary_Table_S1_Overlapped_Genes_in_C5_Screen_and_C10_Screen
Caption: genes in the C5L and 90 genes in C10L were up‐regulated (Fig. 2A, Table **S1**)  Table S1. Overlapped enriched genes in C5_Screen and C10_Screen  Click here for additional data file
Genes (64): ADAM23, AKAP13, ANKH, ARMC7, ARSJ, BLOC1S6, C1D, CDH4, CGREF1, CNNM2, CPEB4, CREB3L1, CTSO, DAAM1, DST, DYNC1I1, EPS8, FGF12, FMN1, FNTA, HIRA, ICE1, ITPRID2, KCND3, KRABD5, LRP11, LSM11, MARCHF4, MTCL1, MTUS2, NEGR1, OXR1, PARP8, PATJ, PCDH9, POFUT4, POU2F3, PRKN, PTPDC1, PTPN13, REEP3, RFWD3, RFX3, RSU1, S100Z, SCGB2B2, SEMA4D, SH3D19, SLC1A7, SMYD3, SOX5, STARD8, SUCLG2, TCP11, TEX13D, TIMM8B, TNIK, TRHDE, TSPAN9, VPS54, WDR27, WDR70, ZCCHC7, ZNF7

Column: FEB4-13-164-s003.xlsx-Deg_genes-genes
Caption: osteosarcoma (Table S4). The Four_genes_high group exhibited a different expression pattern than Low_group (Table **S5**)  Table S5. DEG_results, DEG_genes and DEG_ Deg_clusterProfiler (PPI network, including KEGG and GO term) in Four_genes_high compared with Low_group  Click here for additional data file
Genes (323): ABI2, ABLIM1, ACTA2, ADAMTS10, ADGRD1, AEBP1, AIM2, AKIRIN1, ALPL, ANGPT1, ANGPTL2, ANKRD45, ANKS1B, ANO5, APCDD1, ARHGAP44, ARL15, ATOH8, ATP2A1, AXL, B4GALNT3, BAIAP2L2, BAMBI, BARX1, BASP1, BMP2, BMP4, BMP7, BMP8A, BMP8B, BMPR1A, BNIP3, BOC, BOK, BTG2, C1QTNF1, C1QTNF3, C1S, C1orf198, C2, CA12, CA3, CACNG4, CADM1, CCBE1, CCDC3, CCN4, CCND2, CD36, CD3G, CDH15, CDK18, CDO1, CGREF1, CHMP4C, CHST13, CHST3, CIMIP2B, CLU, CNNM2, CNTN4, COCH, COL11A2, COL12A1, COL13A1, COL14A1, COL22A1, COL24A1, COL3A1, COL6A2, COL6A3, COL8A2, COMP, CORT, CPE, CPNE5, CRISPLD2, CRYAB, CSF2RA, CT47A12, CTXN1, CXADR, CXCL12, CYFIP2, DCN, DDIT4L, DHCR7, DKK1, DLX2, DLX3, DLX4, DMP1, DNAH10, DOK5, DOK6, DTX4, ECM2, EFEMP1, EFHD1, EGFL6, ENC1, ENHO, ENTPD3, ENTREP1, ESM1, FADS2, FAM43A, FAP, FAT3, FBLN1, FBN2, FGF8, FGFR3, FMC1-LUC7L2, FMO1, FOLR1, FOS, FOSL1, FRRS1, FRZB, FUOM, FXYD6, GAL, GALNT3, GBP1, GFPT2, GLI2, GNAI1, GNG4, GPR37, GPRC5C, GRAMD1B, GYG2, HAS2, HEY1, HGF, HOMER2, HSPA1A, HSPA4L, HSPB2, HSPB7, IBSP, ID2, IFIT2, IFITM5, IGF2BP3, IGFBP2, IGFBP5, IGSF10, IGSF11, IGSF3, ILDR2, INPP4A, INPP5A, INSC, IRX5, ISM1, JAKMIP2, KAZALD1, KCNG1, KCNMA1, KDM6B, KIDINS220, KIF26A, KIF7, KLF2, KLF4, KRABD5, LDOC1, LGR6, LIFR, LIMCH1, LMO3, LOXL1, LOXL4, LPAR3, LPL, LRRC8E, LRTM1, LYNX1, MAMDC2, MAOA, MEF2C, MEPE, MEST, MFAP4, MLC1, MME, MRGPRF, MSC, MTSS2, MXI1, MXRA5, MYEF2, MYO3A, MYO6, MYOG, MYORG, NDN, NGEF, NNMT, NOTUM, NPB, NR4A1, NRXN1, NTNG1, NUP210, OGN, OPN3, P4HA3, PANX3, PARD6G, PCOLCE2, PGBD5, PHOSPHO1, PLBD1, PLCB4, PLCD1, PLPP4, PLS1, PLXNA3, PNMA6A, PODXL2, POSTN, PPFIBP2, PPP1R3C, PRAME, PREX1, PRKX, PROSER2, PRRX2, PSD, PSG2, PTGFR, PTN, PTPN4, PTPRS, PTPRZ1, PWWP2B, RAB11FIP1, RAI2, RAMP1, RCOR2, REEP1, REEP3, RFLNA, RHBDL2, ROBO1, ROBO2, RTN1, SALL1, SAMD11, SATB2, SBK1, SCD, SDK2, SEPTIN5, SFRP4, SGMS2, SH2B1, SHMT2, SLC16A8, SLC17A9, SLC25A10, SLC25A4, SLC35G1, SLC36A2, SLC44A5, SLC6A15, SLC7A10, SLC8A3, SMAD6, SMAD9, SMOC2, SMPD3, SNAPC3, SNCAIP, SNORC, SNPH, SNURF, SOD3, SOST, SP6, SP7, SPDL1, SPNS2, SRGAP2C, SUSD5, SYT12, SYT15, TAC3, TBX2, TCF7L2, TGFBI, THBS2, TIMM23B, TMCC2, TMEM119, TMTC1, TMTC2, TNFRSF6B, TNNT3, TP53I11, TPD52, TRIM17, TRIM58, TRIM8, TSPAN11, TSPAN14, TSPYL5, TWNK, UCHL1, UNC5B, VCAM1, WDR12, WDR72, WIF1, XPR1, ZBTB7C, ZFTA, ZFYVE27, ZIC2, ZXDA
